Paper: PMC7530275
Gene lists read by software from the paper's tables and supplementary files (Rummagene). Names were converted to human gene symbols, whatever the organism studied; row order is not kept.

Column: fphys-11-568667.nxml--Gene
Caption: Kv7.2, Kv7.3, and Kv7.5 are the major neuronal Kv7 subunits (**Table 1**)  Distribution of Kv7 subunit in the brain and the diseases associated with its pathogenic variantsRegionsKCNQ1KCNQ2KCNQ3KCNQ4KCNQ5
Genes (5): KCNQ1 KCNQ2 KCNQ3 KCNQ4 KCNQ5
